Paper: PMC6554992
Source: Rummagene, which extracts columns of genes from supplementary tables. Genes are given as human symbols even where the study used another organism, and not in the table's order.

Column: 12981_2019_Article_227.nxml--Design
Caption: Characteristics of included studies (Table **2**)  Characteristics of included studiesRCImplementation: (TSR)OC within RCTPCCohortCSRCTCSOPCCOCRC partial prospective
Genes (6): PC, BGLAP, TWIST1, CRYGD, RGN, CS
